Gene lists read by software from the paper's tables and supplementary files (Rummagene). Names were converted to human gene symbols, whatever the organism studied; row order is not kept.

Genes (65): SMUG1 PRMT9 RPP14 PRKAB1 WDR59 TAF6L ANXA7 VAMP7 RMND5B RBCK1 OTUD5 RXRB DPH2 ZBED8L PRPF18 EIF2D SEC22A RTL6 WWP1 ZNF740 AIMP1 GOT2 FAN1 KRABD5 DDX59 PSMD5 MTHFSD KLHDC8B C1orf52 DPH7 CNDP2 AZI2 L3MBTL2 RAB34 RSPRY1 ARL14EP CSNK1G3 WDR81 COPS5 NGLY1 EIF4E2 VMA12 FYRD1 CAAP1 MZT2B KDM4A ARL1 WDR82 AIP ATF1 CBR4 RBM48 TMEM258 SMIM12 WDR55 GFM1 ASPSCR1 ZNF621 NDEL1 BAG5 SLC25A16 STX6 TIMM22 ZMAT5 ANKS3
Column: ACEL-18-e12911-s001.docx-2-Gene; ACEL-18-e12911-s001.docx-2-ENSEMBL_ID
Caption: of the required information and suitability according to stringent inclusion/exclusion criteria (Supporting Information Table **S1**)  Click here for additional data file

Genes (10): RPLP0 ACTB TUBA1A VCL L3MBTL2 GAPDH WDR55 VMA12 RBCK1 VAMP7
Column: ACEL-18-e12911-s001.docx-5-Gene_Target
Caption: of the required information and suitability according to stringent inclusion/exclusion criteria (Supporting Information Table **S1**)  Click here for additional data file

Paper: PMC6413663
